Paper: PMC7906976
Source: Rummagene, which extracts columns of genes from supplementary tables. Genes are given as human symbols even where the study used another organism, and not in the table's order.

Column: datasheet1.xlsx-Schedule_2-Gene_symbol
Caption: Click here for additional data file
Genes (500): AAGAB, ABCB1, ABCC1, ABCG2, ABL2, ACACA, ACE, ACHE, ACP1, ADAM10, ADAM17, ADCY2, ADORA1, ADORA2A, ADORA2B, ADORA3, ADRA1A, ADRA1B, ADRA2A, ADRA2B, ADRA2C, ADRB2, AHR, AHSA1, AKR1B1, AKR1B10, AKR1C3, AKR1C4, AKT1, ALDH1A1, ALDH2, ALG5, ALK, ALOX12, ALOX15, ALOX15B, ALOX5, ALOX5AP, ALPI, ALPL, AMPD3, AMY1A, AMY2A, ANXA1, ANXA3, APC, APP, AR, ARG1, ARSB, ATAD5, ATAT1, AURKA, AZGP1, BACE1, BAD, BAX, BAZ2B, BCHE, BCL2L1, BCL9, BIRC5, BLM, BRCA1, CA1, CA12, CA13, CA14, CA2, CA3, CA4, CA5A, CA5B, CA6, CA7, CA9, CASP1, CASP3, CASP6, CASP7, CASP8, CASP9, CBR3, CCKBR, CCNB1, CCNB2, CCNB3, CCND1, CCND2, CCNE1, CD1B, CD22, CD38, CD40LG, CD81, CDC25A, CDC25B, CDC42, CDC7, CDK1, CDK2, CDK4, CDK5, CDK6, CDKN1A, CES2, CFLAR, CFTR, CHFR, CHRM1, CHRM2, CISD1, CLK1, CLK3, CLPP, CMA1, CNR1, CPSF3, CPSF4, CSNK1G2, CSNK2A1, CSNK2A2, CTBP2, CTDSP1, CTRB1, CTSD, CTSG, CYBB, CYP17A1, CYP19A1, CYP1A1, CYP1A2, CYP1B1, CYP26A1, CYP26B1, CYP2C19, CYP2C9, CYP2D6, CYP3A4, CYP51A1, DAPK1, DAPK3, DBF4, DDOST, DGKA, DHFR, DIO1, DNMT3B, DPP4, DRD2, DRD3, E2F1, ECE1, EEF1E1, EGFR, ENPP2, EP300, EPHB2, ERBB2, ERN1, ESR1, ESR2, ESRRA, EWSR1, F10, F13A1, F2, F3, F7, F9, FAAH, FABP1, FABP2, FABP3, FABP4, FABP5, FBP1, FCER2, FDFT1, FEN1, FES, FFAR1, FFAR4, FGF1, FGF2, FLT3, FN1, FNTA, FNTB, FOLH1, FOLR1, FOS, FPGS, FXN, FXYD2, G6PC1, G6PD, GAA, GABBR1, GABRA1, GABRA2, GABRA3, GABRA4, GABRA5, GABRA6, GABRB1, GABRB2, GABRB3, GABRD, GABRE, GABRG1, GABRG2, GABRG3, GABRP, GABRQ, GAPDH, GART, GEM, GFER, GLI3, GLO1, GLS, GLUL, GNAI1, GNB1, GPBAR1, GPR34, GPR35, GRB2, GRIA4, GRIK1, GRK6, GRM2, GSK3A, GSK3B, GSTM1, GSTM2, GSTO1, GSTP1, GSTT2, HAS2, HBB, HCAR2, HCK, HDAC1, HDAC10, HDAC11, HDAC2, HDAC3, HDAC4, HDAC5, HDAC6, HDAC7, HDAC8, HDAC9, HIF1A, HIF1AN, HK1, HK2, HMGCR, HMOX1, HNF4A, HPGD, HPSE, HSD11B1, HSD11B2, HSD17B1, HSD17B2, HSP90AA1, HSP90AB1, HSPB1, HTR2B, HTRA1, ICAM1, IFNG, IGF1R, IGFBP2, IKBKB, IKBKG, IL10, IL13, IL1B, IL2, IL4, IL6, IMPDH1, IMPDH2, INSR, ITGA2B, ITGAV, ITGB3, ITGB5, ITGB6, JUN, KCNA3, KCNB1, KCNK10, KDM2A, KDM4A, KDM4E, KLK1, KMO, LAP3, LGALS3, LTA4H, LTB4R, MAG, MAOA, MAOB, MAPK1, MAPK14, MAPK3, MAPK8, MAPT, MATK, MC1R, MC4R, MC5R, MCL1, MDM2, MET, MKNK2, MME, MMP1, MMP12, MMP13, MMP2, MMP3, MMP8, MMP9, MPI, MS4A2, MTOR, NCOA2, NCOA6, NFAT5, NFE2L2, NFKB1, NFKB2, NFKBIA, NGFR, NMUR2, NOS2, NOS3, NOX4, NPC1L1, NPSR1, NQO2, NR0B1, NR1H3, NR1H4, NR1I2, NR1I3, NR2C2, NR3C1, NR3C2, NUF2, ODC1, OPRD1, OPRK1, OPRM1, OXSR1, PAFAH1B3, PAK5, PARP1, PBRM1, PCNA, PDE4D, PDE5A, PERM1, PGR, PIK3CG, PIM1, PIM2, PIP4K2A, PLA2G1B, PLA2G4A, PLAU, PLG, POLB, POLH, POLI, POLK, PPARA, PPARD, PPARG, PPP3CA, PREP, PRKACA, PRKCA, PRKCE, PRKCH, PRKN, PRSS1, PRSS3, PSEN2, PSIP1, PSMD3, PTGDR2, PTGER1, PTGER2, PTGER4, PTGES, PTGES2, PTGIR, PTGS1, PTGS2, PTK2B, PTPN1, PTPN11, PTPN2, PTPN22, PTPN6, PTPRA, PTPRF, PTPRS, RAC1, RACGAP1, RAPGEF3, RARA, RARB, RARG, RBP4, RELA, RGS12, RGS18, RGS6, RIGI, RNASEL, RORA, RORB, RORC, RPS6KA3, RRM1, RUNX1T1, RXRB, S100A6, S100P, SCD, SCN2A, SELE, SELP, SENP6, SENP7, SENP8, SERPINA6, SERPINE1, SHBG, SIAE, SIGMAR1, SIRT1, SLC13A5, SLC16A1, SLC2A4, SLC5A5, SLC6A2, SLC6A3, SLPI, SMAD2, SMAD3, SMN2, SNCA, SRD5A2, ST14, STK16, SYK, TACR2, TBXAS1, TDP1, TERT, THRB, TLR1, TLR9, TMPRSS11D, TNF, TNFRSF10B, TNKS, TNKS2, TNNC1, TNNI3, TNNT2, TOP1, TOP2A, TP53, TP73, TPMT, TRPA1, TRPM2, TRPV1, TTR, TUBB1, TYMS, TYR, VCAM1, VDR, VEGFA, VRK2, VWF, WRN, XDH

Column: datasheet1.xlsx-Schedule_4-Gene_symbol
Caption: Click here for additional data file
Genes (285): ABCB1, ABCC1, ABCG2, ACACA, ACE, ACHE, ACP1, ADAM17, ADORA3, ADRB2, AHR, AKR1B1, AKR1B10, AKR1C3, AKT1, ALDH1A1, ALDH2, ALK, ALOX12, ALOX15, ALOX15B, ALOX5, ALOX5AP, ALPL, ANXA1, ANXA3, APC, APP, AR, ARG1, AURKA, BAD, BAX, BCL2L1, BIRC5, BLM, BRCA1, CA2, CA9, CASP1, CASP3, CASP6, CASP7, CASP8, CASP9, CCKBR, CCNB1, CCNB2, CCND1, CCND2, CCNE1, CD38, CD40LG, CD81, CDC25A, CDC25B, CDC42, CDK1, CDK2, CDK4, CDK6, CDKN1A, CFLAR, CFTR, CHFR, CMA1, CPSF4, CTSD, CTSG, CYBB, CYP17A1, CYP19A1, CYP1A1, CYP1A2, CYP1B1, CYP2C19, CYP2C9, CYP2D6, CYP3A4, DAPK1, DHFR, DNMT3B, DPP4, DRD2, E2F1, ECE1, EGFR, ENPP2, EP300, EPHB2, ERBB2, ESR1, ESR2, ESRRA, F10, F2, F3, F7, F9, FABP3, FABP4, FBP1, FEN1, FES, FGF1, FGF2, FLT3, FN1, FOLH1, FOLR1, FOS, G6PC1, G6PD, GAA, GAPDH, GLI3, GLS, GRB2, GSK3B, GSTM1, GSTM2, GSTP1, HBB, HDAC1, HDAC2, HDAC4, HDAC5, HDAC6, HDAC9, HIF1A, HK1, HK2, HMGCR, HMOX1, HNF4A, HPGD, HPSE, HSD11B1, HSD11B2, HSD17B1, HSP90AA1, HSP90AB1, HSPB1, HTRA1, ICAM1, IFNG, IGF1R, IKBKB, IKBKG, IL10, IL13, IL1B, IL2, IL4, IL6, INSR, ITGA2B, ITGAV, ITGB3, JUN, KDM2A, LGALS3, LTA4H, MAOA, MAPK1, MAPK14, MAPK3, MAPK8, MAPT, MC1R, MCL1, MDM2, MET, MME, MMP1, MMP12, MMP13, MMP2, MMP3, MMP8, MMP9, NCOA2, NCOA6, NFE2L2, NFKB1, NFKB2, NFKBIA, NGFR, NOS2, NOS3, NOX4, NQO2, NR0B1, NR1I2, NR3C1, NR3C2, NUF2, ODC1, OPRM1, PARP1, PBRM1, PCNA, PDE4D, PDE5A, PGR, PIK3CG, PIM1, PLA2G1B, PLA2G4A, PLAU, PLG, POLB, POLH, POLI, POLK, PPARA, PPARD, PPARG, PRKACA, PRKCA, PRKCE, PRKN, PRSS1, PSEN2, PTGER2, PTGER4, PTGES, PTGS1, PTGS2, PTK2B, PTPN1, PTPN11, PTPN22, RAC1, RARA, RARB, RARG, RBP4, RELA, RNASEL, RPS6KA3, RRM1, RXRB, S100P, SCD, SELE, SELP, SERPINE1, SHBG, SIRT1, SLC16A1, SLC2A4, SLC5A5, SLC6A2, SLC6A3, SLPI, SMAD2, SMAD3, SNCA, SRD5A2, ST14, SYK, TERT, THRB, TLR1, TLR9, TNF, TNFRSF10B, TNKS, TNNI3, TNNT2, TOP1, TOP2A, TP53, TPMT, TRPV1, TTR, TYMS, TYR, VCAM1, VDR, VEGFA, VWF, WRN, XDH
